Source: Rummagene, which extracts columns of genes from supplementary tables. Genes are given as human symbols even where the study used another organism, and not in the table's order.

Genes (2111): A4GNT, AANAT, AASS, AATF, ABCA1, ABCA12, ABCC10, ABCC2, ABCC8, ABHD11, ABLIM2, ABRA, ABT1, ACAA2, ACADSB, ACADVL, ACAN, ACE2, ACKR4, ACOT11, ACOT12, ACR, ACSF2, ACYP2, ADA, ADAD2, ADAM19, ADAM28, ADAM32, ADAM33, ADAM8, ADAMTS12, ADAMTS16, ADAMTS18, ADAMTS8, ADAMTS9, ADAT1, ADCY10, ADCY4, ADD1, ADGRB2, ADGRD1, ADGRE5, ADGRF1, ADGRF5, ADGRG3, ADIPOR2, ADNP2, ADPRHL1, ADPRM, ADRB2, ADTRP, AEBP1, AFAP1L2, AFP, AGPAT1, AGRN, AHI1, AICDA, AIF1, AJAP1, AK8, AKAP1, AKAP11, AKAP12, AKAP13, AKAP3, AKAP6, AKAP9, AKNA, ALB, ALDH3A2, ALDH4A1, ALG5, ALPK3, ALX3, AMER1, AMPH, AMTN, ANGPTL1, ANGPTL4, ANGPTL8, ANK1, ANKH, ANKLE2, ANKRD11, ANKRD24, ANKRD28, ANKRD33B, ANKRD35, ANKRD6, ANTXR2, ANXA10, AP3B1, AP4E1, APBB1IP, APLF, APLP2, APOA4, APOA5, APOB, APOC3, APOE, APOO, AR, ARHGAP20, ARHGAP24, ARHGAP25, ARHGAP28, ARHGAP35, ARHGDIG, ARHGEF11, ARHGEF12, ARHGEF16, ARHGEF2, ARID5A, ARID5B, ARL6IP6, ARMC12, ARRDC1, ARRDC5, ARSG, ART1, ART3, ASAP2, ASB1, ASB16, ASS1, ASTE1, ASXL1, ATAD2, ATF7IP, ATF7IP2, ATG4B, ATIC, ATOSA, ATP13A3, ATP1A3, ATP4B, ATP5IF1, ATP6V0A2, ATR, ATXN10, AURKAIP1, AWAT2, AXDND1, B4GALNT3, B4GALT1, BAG5, BAG6, BAIAP2L1, BAIAP3, BANK1, BATF2, BBOF1, BBOX1, BBS10, BBS9, BBX, BCAM, BCAR1, BCAS1, BCAT1, BCL2L14, BCL9L, BCLAF3, BCO1, BCO2, BCR, BDH2, BDKRB2, BDP1, BEGAIN, BFSP1, BHLHE40, BID, BIN2, BIRC3, BLM, BLTP3A, BMP1, BMP15, BMP2K, BMX, BNC2, BNIP5, BOD1L1, BOK, BPI, BPIFA3, BPIFB1, BPIFC, BPTF, BRD1, BRD9, BRME1, BRS3, BRWD3, BSN, BSND, BTBD16, BTNL2, BUB1, C10orf71, C10orf90, C14orf39, C18orf54, C1RL, C1orf116, C1orf141, C1orf174, C1orf74, C21orf58, C2CD2, C2CD3, C2CD5, C2orf72, C3orf52, C3orf70, C5, C5orf34, C6, C6orf163, C9, C9orf152, C9orf43, CA14, CA8, CABIN1, CABLES2, CABP4, CABYR, CACNA1E, CACNA1F, CACNA1G, CACNA1I, CACNG1, CACTIN, CAD, CAGE1, CALCR, CALHM1, CALHM2, CALN1, CAMKK1, CAMSAP1, CAMTA2, CAND2, CAPN10, CAPN15, CARD11, CASKIN1, CASKIN2, CASP7, CASP8, CASP8AP2, CASS4, CAST, CATSPER4, CATSPERD, CAVIN3, CAVIN4, CBLB, CBLC, CBLN3, CBR4, CCDC107, CCDC110, CCDC127, CCDC14, CCDC141, CCDC15, CCDC154, CCDC157, CCDC160, CCDC175, CCDC178, CCDC18, CCDC183, CCDC191, CCDC38, CCDC40, CCDC59, CCDC60, CCDC68, CCDC73, CCDC86, CCDC88B, CCDC88C, CCDC90B, CCDC92, CCKAR, CCL20, CCNF, CCP110, CCPG1, CCR4, CCR7, CCR8, CCRL2, CCS, CD101, CD151, CD2, CD22, CD226, CD244, CD248, CD28, CD40, CD44, CD5, CD80, CD86, CD99L2, CDC25B, CDC42BPB, CDC42BPG, CDC42EP1, CDC6, CDCA3, CDCA5, CDCA7L, CDCP1, CDH12, CDH16, CDH17, CDHR2, CDHR3, CDHR4, CDK5RAP2, CDKL3, CDRT4, CEBPZ, CELA1, CENPC, CENPE, CEP128, CEP131, CEP135, CEP250, CEP350, CEP44, CEP57L1, CEP63, CEP70, CEP78, CEP85, CEP85L, CEP89, CES5A, CFAP100, CFAP161, CFAP251, CFAP43, CFAP53, CFAP65, CFDP1, CFI, CFLAR, CFTR, CGN, CHAF1A, CHAF1B, CHD1, CHD1L, CHD6, CHGA, CHGB, CHID1, CHRNA2, CHRNA4, CHRND, CHRNG, CIART, CIC, CIITA, CIMIP2A, CLCA1, CLCN1, CLDN14, CLDN20, CLEC1B, CLEC3B, CLEC4D, CLEC4F, CLEC7A, CLGN, CLIP1, CLMN, CLPB, CLPP, CLSTN1, CLSTN2, CLVS1, CMA1, CMBL, CNBD2, CNDP1, CNDP2, CNMD, CNNM4, CNOT12, CNTLN, COBL, COBLL1, COG3, COG4, COG5, COIL, COL12A1, COL16A1, COL17A1, COL18A1, COL20A1, COL22A1, COL23A1, COL27A1, COL3A1, COL4A4, COL6A6, COL9A1, COMMD10, COPRS, COX7A2L, CPA1, CPA5, CPA6, CPAP, CPB1, CPED1, CPM, CPPED1, CPVL, CPZ, CRACDL, CRACR2A, CRACR2B, CREB3, CREB3L3, CREBZF, CROCC, CRTAC1, CRYBB1, CRYBG1, CSF1R, CSF3R, CSMD2, CTBP2, CTF1, CTHRC1, CTNS, CTRC, CTSW, CUBN, CUTA, CWF19L2, CX3CL1, CXCR3, CYB5R1, CYP1A1, CYP1B1, CYP20A1, CYTL1, DAAM2, DAB2, DAXX, DCHS2, DCLRE1B, DCPH1, DCST1, DCSTAMP, DDHD1, DDIAS, DDX10, DDX21, DDX4, DDX49, DDX54, DDX55, DDX60, DELE1, DENND1C, DENND3, DERL3, DGKG, DGKQ, DHRS1, DHRS7B, DHRS9, DHX34, DIPK2B, DIS3, DIS3L2, DISP2, DLEC1, DLGAP4, DLGAP5, DLL1, DMBT1, DMKN, DMP1, DMRT2, DNA2, DNAAF5, DNAAF8, DNAAF9, DNAI2, DNAJB9, DNAJC2, DNAJC5B, DNASE1L3, DNMBP, DNTT, DNTTIP2, DOCK8, DOK1, DOP1A, DOP1B, DPP10, DPP4, DPP7, DPP9, DPYS, DRC1, DRC11, DRC2, DRC3, DRC4, DRD1, DSC2, DSC3, DSCAM, DSG2, DSG3, DSP, DTHD1, DTWD1, DTX4, DUOX2, DUSP12, DXO, DYDC1, DYNC2I1, EBNA1BP2, ECM1, ECM2, ECSIT, EDN2, EFCAB12, EFCAB5, EFCAB6, EFCAB7, EFHC1, EFNA1, EFNB3, EFR3A, EGFLAM, EHMT1, EIF2A, EIF2AK3, EIF2AK4, EIF4G3, ELANE, ELF4, ELK1, ELL3, ELMO3, ELMOD3, ELN, EMB, EMC1, EMC10, EMCN, EML3, ENDOG, ENDOV, ENG, ENTHD1, ENTPD2, ENTR1, ENTREP1, EPAS1, EPB42, EPG5, EPHA5, EPHB3, EPHX2, EPN1, EPO, EPS8L3, ERAP1, ERBIN, ERCC6L, ERGIC2, ERI2, ERICH1, ERICH3, ERICH6, ERMN, ESCO1, ESCO2, ESF1, ESYT2, ESYT3, ETAA1, ETV2, ETV4, EVC, EVI5, EVPL, EXOC4, EXOC8, EXTL1, F10, F11R, F2, F2R, F2RL1, F2RL2, F2RL3, F8, FAAH, FADS6, FAM107B, FAM114A1, FAM124A, FAM135A, FAM13A, FAM151A, FAM161A, FAM170A, FAM171A1, FAM180A, FAM184B, FAM193A, FAM20B, FAM20C, FAM216B, FAM227A, FAM227B, FAM3B, FAM43A, FAM78A, FAN1, FANCD2, FANK1, FASN, FAT4, FBH1, FBLIM1, FBXO24, FBXO34, FBXO36, FBXO47, FBXO5, FCER1A, FCMR, FCRL1, FCRLA, FCRLB, FDXR, FER1L6, FERMT3, FETUB, FFAR2, FGA, FGD2, FGD3, FGD5, FGD6, FGGY, FGL2, FH, FHIP1B, FHL5, FHOD1, FIBCD1, FKBP15, FLT1, FLVCR1, FLVCR2, FMN2, FN3K, FNBP1, FNDC1, FNDC4, FNDC7, FNDC8, FNIP1, FOXI1, FOXI3, FOXN4, FOXP4, FRAS1, FREM2, FRK, FRMPD4, FRY, FRYL, FSAF1, FSCN3, FSD2, FSIP1, FSTL4, FUBP3, FUT8, FYB1, FYCO1, FYRD1, FZD3, G3BP2, GAA, GAB3, GABRA4, GABRE, GAK, GAL3ST1, GALNT15, GALNT5, GANC, GAPDHS, GAREM2, GARIN2, GARNL3, GAS2L2, GATAD2A, GBGT1, GCC2, GCN1, GDF3, GDF5, GDPD5, GEMIN4, GEMIN5, GGH, GHR, GHSR, GIN1, GIP, GIPC3, GIT2, GLB1L2, GLCE, GLI2, GLIPR1, GLMP, GLP1R, GLT8D1, GMCL1, GNL3, GOLGA1, GOLGA3, GOLGA5, GOLGB1, GORASP1, GOT1, GP2, GPA33, GPC4, GPD2, GPKOW, GPR107, GPR119, GPR151, GPR155, GPR156, GPR180, GPR31, GPR39, GPR50, GPR55, GPR63, GPR65, GPRASP3, GPRC5C, GPRIN2, GPRIN3, GPX7, GRAMD2B, GRAP2, GRHPR, GRIN2A, GRIN2C, GRK6, GRSF1, GRWD1, GSDMD, GSTO2, GSX2, GTF3A, GTPBP8, GTSE1, GUCY2C, GUCY2D, GUSB, GYS1, GZMA, H6PD, HAO2, HAPLN4, HASPIN, HAUS5, HAUS8, HAVCR2, HCAR1, HCCS, HCFC1R1, HCK, HDAC6, HDC, HDX, HECW1, HECW2, HEG1, HELB, HELQ, HES7, HFM1, HGD, HIGD1B, HINFP, HIPK4, HIVEP2, HJURP, HK3, HMGB4, HMGCR, HMGXB3, HNRNPAB, HORMAD2, HOXD1, HOXD12, HPS4, HPS5, HR, HRC, HROB, HSD17B7, HSF2BP, HSH2D, HSPG2, HTR2B, HTR5A, HTR6, HTR7, HTT, HYAL4, IARS1, IBA57, ICA1, ICA1L, ICE1, ICE2, IDO2, IER2, IFNK, IFNLR1, IFT27, IFT46, IFT54, IFTAP, IGF2, IGF2R, IGFALS, IGFBP2, IGHMBP2, IGSF1, IGSF10, IGSF23, IGSF3, IGSF8, IGSF9, IHO1, IKBIP, IL10, IL10RA, IL12RB1, IL13RA1, IL17RC, IL1A, IL1B, IL1R1, IL1RN, IL20RA, IL21R, IL22RA1, IL22RA2, IL2RA, IL2RB, IL33R, IL36RN, IL4I1, IL5RA, IMMT, IMPG1, INCA1, INHBE, INPP4A, INPP5D, INPP5E, INSYN2A, INSYN2B, INTS1, IQCN, IQGAP3, IQSEC3, IQUB, IRAK2, IRAK3, IRF9, IRX4, ISG20L2, ISM2, ITFG2, ITGA2B, ITGA3, ITGA5, ITGA7, ITGB3BP, ITGB6, ITIH2, ITIH4, ITIH5, ITPKB, ITPKC, ITSN2, IWS1, IYD, IZUMO1, IZUMO1R, JADE3, JAK2, JAML, JHY, KANK1, KANK4, KANSL3, KATNIP, KCNH8, KCNJ3, KCNK2, KCNMB1, KCNN1, KCNN4, KCNV2, KDM4C, KIAA0319L, KIAA0408, KIAA0513, KIAA0586, KIAA0753, KIAA1210, KIAA1328, KIAA1549, KIAA1614, KIAA1671, KIAA1755, KIAA1958, KIF15, KIF16B, KIF17, KIF18A, KIF18B, KIF19, KIF20A, KIF20B, KIF24, KIF27, KIN, KIZ, KL, KLC2, KLC3, KLF1, KLF17, KLF4, KLHDC7A, KLHL12, KLHL30, KLHL41, KLK5, KMO, KMT2C, KMT5B, KNDC1, KNL1, KPNA7, KRI1, KRT17, KRT4, KRT78, KRT80, KRTCAP3, KSR1, KY, L2HGDH, LAG3, LALBA, LAMA1, LAMA2, LAMB3, LAMC2, LAMC3, LARGE2, LAT, LATS2, LBP, LBR, LCA5, LCMT1, LCP2, LCT, LETM2, LGALS3, LGALS3BP, LGMN, LGR5, LIG1, LIG3, LIG4, LIMA1, LINS1, LIPG, LIPH, LMAN2L, LMNA, LMOD3, LMTK2, LNX2, LONRF3, LPCAT1, LPIN1, LRCOL1, LRGUK, LRIF1, LRIG3, LRIT1, LRIT2, LRP10, LRP11, LRP8, LRPAP1, LRR1, LRRC14B, LRRC17, LRRC3C, LRRC43, LRRC63, LRRC66, LRRC74A, LRRC8E, LRRCC1, LRRIQ3, LRRIQ4, LRRK1, LRRN4, LRWD1, LSG1, LSS, LTBP2, LTBR, LTN1, LTO1, LUM, LUZP1, LY6G6C, LYPLAL1, LYSMD3, LYST, LYZL4, MAJIN, MAK, MAMDC2, MAML3, MAMLD1, MAN1C1, MANEA, MANSC1, MAP1A, MAP6, MAP7D3, MARCO, MAST4, MASTL, MATK, MATN2, MATN4, MAVS, MCM2, MCM3AP, MCM4, MCM9, MCTP2, MDC1, MDFI, MDFIC, MDH1B, MED12, MEFV, MEIS3, MEOX1, MEP1B, MERTK, METRNL, METTL25, MFGE8, MFSD6, MGA, MGME1, MIA3, MICAL1, MICU3, MIEF2, MIMS2, MINDY2, MIPOL1, MKI67, MLPH, MLXIP, MMP11, MMP19, MMP25, MMP27, MMRN1, MMRN2, MNMIP1, MOCOS, MOGS, MOSPD1, MOSPD2, MOV10L1, MPG, MPHOSPH9, MPI, MPIG6B, MRI1, MRNIP, MRO, MROH2B, MRPL10, MRPL32, MRPL47, MRPS15, MRPS18B, MRPS26, MRPS35, MRTFB, MS4A1, MS4A2, MSC, MTBP, MTERF3, MTHFD1L, MTHFR, MTMR10, MTRR, MTSS2, MTUS2, MUC13, MUC15, MUC20, MUL1, MYBBP1A, MYBPC1, MYBPC2, MYCBPAP, MYLK2, MYLK3, MYMK, MYO18B, MYO1E, MYO1H, MYO9A, MYOM2, MYT1, MYT1L, NADSYN1, NAGA, NANOS2, NBAS, NCF1, NCKAP5, NCLN, NCOA4, NCR1, NDUFA10, NDUFS5, NDUFS6, NDUFV3, NECTIN2, NEIL2, NEIL3, NEK4, NES, NETO1, NEXMIF, NFATC2IP, NFE2L3, NFX1, NID1, NIN, NKD1, NKPD1, NKX3-1, NLRC3, NLRC5, NLRP3, NMRK1, NMS, NMUR2, NOC2L, NOC3L, NOD1, NOD2, NODAL, NOM1, NOP2, NOS3, NOSTRIN, NOTCH4, NOX3, NOXO1, NPAT, NPHP1, NPPA, NQO2, NR4A1, NRDE2, NRK, NSMAF, NT5E, NTSR1, NUDT13, NUDT5, NUDT7, NUFIP1, NUMA1, NUMB, NUP188, NUP210, NUP210L, NUSAP1, NUTM1, OASL, OBSL1, OCA2, OCEL1, ODAD1, OFD1, OGFR, OIP5, OLFM4, OLFML2B, OMA1, OOEP, OSBPL3, OSCP1, OSGIN1, OTOP1, OTUB2, P2RY14, P3H3, PACRGL, PACS2, PADI2, PAK1IP1, PALB2, PAM, PAMR1, PAPLN, PAPOLG, PAQR5, PARK7, PARN, PARP12, PARP14, PARP2, PARP9, PASK, PATE2, PATJ, PAXX, PCARE, PCCA, PCED1A, PCK1, PCOLCE2, PCSK1N, PCSK2, PCSK4, PCSK7, PDCD1, PDCD11, PDCD1LG2, PDE1A, PDE9A, PDILT, PDP2, PDZD2, PEAK1, PEAR1, PEBP4, PEG3, PENK, PER3, PERM1, PEX10, PGBD5, PGR, PHF20L1, PHF24, PHF3, PHLDB1, PHRF1, PHTF1, PHTF2, PI4KA, PIGG, PIGQ, PIGR, PIH1D1, PIK3AP1, PIK3C2A, PIK3C2G, PIK3IP1, PIK3R5, PIP5K1C, PIP5KL1, PITPNM1, PITPNM2, PITX3, PIWIL2, PIWIL4, PKD2L2, PKHD1, PKHD1L1, PKMYT1, PKN2, PKP2, PLA1A, PLA2G2D, PLA2G4D, PLA2G4E, PLA2G4F, PLA2R1, PLAC8L1, PLAUR, PLB1, PLBD1, PLBD2, PLCB2, PLCB3, PLCE1, PLCG2, PLCH1, PLCZ1, PLEKHG1, PLEKHG2, PLEKHG4, PLEKHG5, PLEKHG6, PLEKHM3, PLEKHS1, PLIN2, PLK4, PLOD1, PLPP5, PLSCR4, PLTP, PLXDC2, PLXNB2, PMEL, PML, PMS1, PNKP, PNN, PODN, POLE, POLG2, POLH, POLK, POLN, POLR1A, POLR3D, POMT1, POP1, POPDC1, POR, POU2AF2, PPA1, PPID, PPIL6, PPIP5K1, PPL, PPP1R13L, PPP1R16A, PPP1R26, PPP1R3A, PPP1R9A, PPP6R2, PPP6R3, PPRC1, PPY, PRAM1, PRDM14, PRDM16, PRELID3A, PRIMPOL, PRMT7, PRMT9, PRNP, PROCA1, PROKR1, PROM1, PROM2, PROP1, PROSER2, PRR11, PRR12, PRR14, PRR14L, PRR19, PRRC2A, PRRC2B, PRSS23, PRSS27, PRSS38, PRSS54, PRSS55, PRSS8, PRUNE2, PSMB1, PSMC2, PSTPIP2, PTGDR, PTGFRN, PTGIS, PTGR3, PTGS2, PTH2R, PTK7, PTPN11, PTPN13, PTPN21, PTPN23, PTPRB, PTPRC, PTPRE, PTPRG, PTPRN2, PTPRZ1, PUS10, PUS7L, PWWP3B, PXMP2, PXMP4, PYGL, PYGM, QRICH2, RAB11FIP3, RAB11FIP4, RAB9A, RABEP2, RABL6, RAD17, RAD18, RAD54L, RADX, RAG1, RALGPS2, RANBP2, RANGAP1, RAPGEF1, RAPGEF5, RARRES2, RARS2, RASGEF1C, RASSF7, RBBP8, RBCK1, RBFA, RBFOX3, RBM33, RBM41, RBM44, RBP2, RC3H1, RCC1L, RD3, RDH13, RDH14, RDH5, REL, RESF1, RETREG1, REV1, REV3L, REX1BD, REXO1, RFC1, RFTN2, RFWD3, RFX6, RGR, RGS11, RGS20, RGS21, RGS22, RGS9, RHBDD1, RHOBTB1, RHOBTB2, RIBC2, RIF1, RILP, RIMBP2, RIMKLA, RIN3, RIOX2, RIPK2, RIPK4, RIPOR1, RITA1, RLBP1, RMDN1, RNASE10, RNF115, RNF144A, RNF168, RNF17, RNF186, RNF212B, RNF6, RNFT1, ROBO4, ROGDI, ROS1, RP1L1, RPA2, RPGR, RPGRIP1L, RRBP1, RRM2B, RRP12, RRP15, RRP1B, RRP8, RS1, RSPH6A, RTF2, RTKN2, RTL9, RTN2, RTN3, RTP4, RTTN, RUBCN, RUBCNL, RUFY4, RWDD2B, RXFP2, S100A14, S1PR4, SAAL1, SAC3D1, SACK1A, SACK1B, SACK1C, SACK1E, SACK1G, SAG, SAMD11, SAMD7, SARAF, SART3, SAXO4, SAXO5, SBF1, SCAF11, SCAP, SCAPER, SCEL, SCN10A, SCNN1B, SCNN1G, SCUBE2, SDC1, SDE2, SDF2L1, SDF4, SDHAF4, SDK1, SDK2, SEBOX, SEC14L3, SEC16A, SEC16B, SEC31B, SELE, SELP, SEMA3G, SEMA4B, SEMA4F, SEMA7A, SENP6, SEPSECS, SERAC1, SERINC2, SERPINA5, SERPINB10, SERPING1, SERPINI2, SETD1B, SETD2, SETD3, SETX, SF3B2, SFTPB, SFXN1, SGSM2, SH3TC1, SH3TC2, SHBG, SHISAL1, SHLD1, SHOC1, SHPRH, SHROOM2, SHROOM3, SHROOM4, SIGLEC1, SIGLEC15, SIK2, SIMC1, SIPA1L2, SIRAL1, SIT1, SKAP1, SLAMF6, SLAMF8, SLC10A2, SLC11A2, SLC12A8, SLC13A2, SLC13A3, SLC14A1, SLC15A1, SLC15A4, SLC16A10, SLC16A3, SLC16A4, SLC16A6, SLC16A9, SLC18A1, SLC19A1, SLC22A14, SLC22A16, SLC24A1, SLC25A24, SLC25A33, SLC26A7, SLC27A3, SLC27A6, SLC28A1, SLC2A2, SLC2A6, SLC34A1, SLC35D1, SLC35H1, SLC36A1, SLC37A1, SLC38A12, SLC39A12, SLC39A14, SLC3A1, SLC3A2, SLC43A1, SLC45A1, SLC45A4, SLC46A3, SLC4A1, SLC5A5, SLC5A8, SLC6A12, SLC6A14, SLC6A19, SLC7A11, SLC7A6, SLC8B1, SLC9A3, SLC9B1, SLC9C1, SLCO2A1, SLIT1, SLIT3, SLX4, SMARCAL1, SMARCD2, SMC1B, SMO, SMPD2, SMTNL1, SMYD3, SMYD4, SNAI3, SNAP23, SNAPC4, SNX16, SNX19, SNX20, SORL1, SOWAHB, SP1, SPACA1, SPACA3, SPAG17, SPAG4, SPAG5, SPAG8, SPARCL1, SPATA19, SPATA21, SPATA31G1, SPATA46, SPATA7, SPATC1, SPG11, SPHKAP, SPICE1, SPINT1, SPNS3, SPO11, SPP1, SPPL2A, SPR, SPRTN, SPRYD4, SPTA1, SPZ1, SRBD1, SRGN, SRP72, SRRD, SSH2, SSPN, SSR2, SSUH2, ST3GAL1, ST6GALNAC2, ST6GALNAC4, ST6GALNAC6, STAB2, STAP2, STARD13, STARD8, STEAP2, STEAP3, STIL, STIM2, STING1, STK17B, STK32C, STK33, STK36, STKLD1, STN1, STOX1, STRN, STRN3, STX8, STXBP2, STXBP5, STYXL1, SUCLG2, SUGP2, SULF2, SULT1B1, SURF2, SYCP1, SYCP2, SYCP2L, SYDE2, SYNE3, SYNJ2, SYNM, SYNPO2, SYT12, SYT13, SYTL1, SYTL3, SZT2, TACC3, TACO1, TAF3, TAF5L, TANC1, TANGO2, TAP1, TARBP1, TARBP2, TASP1, TBATA, TBC1D22A, TBC1D25, TBC1D31, TBC1D32, TBC1D9B, TBL3, TBX19, TBX4, TBX6, TBXT, TCF23, TCF3, TCHP, TCIM, TCN2, TCTN1, TCTN3, TDP2, TDRD12, TDRD6, TDRKH, TECR, TEDC1, TEKT5, TENT5C, TERB2, TERF1, TESPA1, TET1, TEX11, TEX14, TEX28, TEX30, TEX35, TEX36, TEX9, TFAM, TFF2, TFF3, TFPI2, TFRC, TG, TGM3, THEM5, THEMIS2, THOC5, THSD1, THTPA, TIAM1, TIAM2, TICRR, TIGIT, TIMD4, TINAG, TJP2, TJP3, TKFC, TLCD1, TLDC2, TLR1, TLR2, TLR7, TLR8, TM4SF4, TM4SF5, TMBIM1, TMC4, TMC5, TMCO4, TMEM108, TMEM117, TMEM131, TMEM154, TMEM156, TMEM168, TMEM174, TMEM177, TMEM190, TMEM201, TMEM202, TMEM212, TMEM247, TMEM38B, TMEM45B, TMEM51, TMEM62, TMEM72, TMEM87B, TMF1, TMIGD1, TMPRSS15, TMSB10, TMTC1, TNFRSF11B, TNFRSF8, TNFRSF9, TNFSF12-TNFSF13, TNFSF14, TNFSF8, TNN, TNP1, TNR, TNRC18, TNS3, TNS4, TOM1L1, TONSL, TOP2A, TOPBP1, TOR1AIP2, TP53BP1, TP53BP2, TRABD, TRAF3IP2, TRANK1, TRAPPC11, TRAPPC12, TRAPPC9, TRAT1, TREML2, TRIM25, TRIM58, TRIM65, TRIM66, TRIM67, TRIM69, TRMT1, TRMT13, TRMT44, TROAP, TRPC3, TRPC4AP, TRPM4, TRPM6, TSC2, TSC22D1, TSEN15, TSGA10IP, TSHZ1, TSNAXIP1, TSPOAP1, TST, TSTD2, TTC14, TTC21A, TTC22, TTC3, TTC7A, TTF2, TTI1, TTLL1, TTLL12, TUBGCP6, TULP1, TULP3, TUT7, TWSG1, TXLNB, TXNDC2, TYK2, UBAC1, UBAP2, UBASH3A, UBE2L6, UBE2T, UBE3A, UBE4B, UBTF, UBXN10, UBXN11, UCHL1, ULK2, UNC79, UNC93B1, UPRT, URB1, USF3, USHBP1, USP1, USP10, USP16, USP20, USP30, USP35, USP36, USP37, USP42, USP45, USPL1, UTP20, UTP3, UVSSA, VARS1, VASN, VAV2, VCAN, VIP, VPREB3, VPS35L, VPS37C, VPS4B, VPS8, VRK2, VSIG1, VSIG10L, VSIG8, VSTM4, VWA5B2, VWA7, VWCE, VWF, WAPL, WARS1, WARS2, WBP4, WDCP, WDFY4, WDR54, WDR5B, WDR7, WDR72, WDR73, WDR90, WDR97, WDSUB1, WHAMM, WIPF1, WNK2, WNK4, WNT10A, WRAP53, WRN, WWC2, WWP2, XPC, XRCC2, XRCC3, XRN1, XRRA1, XYLB, YBEY, YEATS2, YIPF2, YJU2, YTHDF1, YTHDF3, ZBBX, ZBED4, ZBED8, ZBTB17, ZBTB22, ZBTB4, ZC2HC1C, ZC3H12B, ZC3H14, ZC3H3, ZC3H4, ZC3H6, ZC3HAV1, ZCWPW1, ZDHHC1, ZFAND4, ZFP30, ZFP64, ZFYVE28, ZGPAT, ZHX2, ZMYND15, ZNF106, ZNF182, ZNF185, ZNF235, ZNF236, ZNF276, ZNF292, ZNF317, ZNF318, ZNF366, ZNF407, ZNF446, ZNF451, ZNF454, ZNF483, ZNF512B, ZNF516, ZNF518A, ZNF526, ZNF541, ZNF622, ZNF629, ZNF644, ZNF646, ZNF667, ZNF691, ZNF7, ZNF740, ZNF750, ZNF804A, ZNF804B, ZNF831, ZNF839, ZNFX1, ZNRF3, ZP2, ZRANB3, ZSCAN10, ZSWIM3, ZWINT
Column: mmc6.xlsx-Table_S5-Unnamed_16

Genes (1299): A2M, A4GNT, ABCA1, ABCA5, ABCF1, ABCG8, ABRA, ACAD9, ACADL, ACBD4, ACKR3, ACOT11, ACOT8, ACOX1, ACP1, ACP6, ACR, ACSF3, ACSS2, ACTL7A, ACYP2, ADA, ADAD2, ADAM9, ADAMTS4, ADAMTS5, ADCY10, ADCY5, ADCY6, ADCY9, ADD3, ADGRF1, ADGRG2, ADIPOR2, ADNP, ADNP2, ADRB2, ADSS2, AFAP1L2, AGBL2, AGMO, AGPAT1, AHSA1, AKAP12, AKAP13, AKAP9, ALG3, ALKBH7, ALPK1, ALPK3, AMER1, ANAPC5, ANKEF1, ANKLE2, ANKMY2, ANKRD11, ANKRD27, ANKRD33B, ANKRD53, ANO6, AP3B2, APBB2, APLF, APLP2, APOB, AR, ARHGAP20, ARHGAP21, ARHGAP27, ARHGAP31, ARHGAP44, ARHGDIB, ARHGEF10, ARHGEF11, ARHGEF16, ARHGEF17, ARHGEF26, ARL4D, ART1, ASAP2, ASB14, ASB9, ASPSCR1, ATAD2, ATAD5, ATF5, ATF7IP, ATG4B, ATL3, ATP10B, ATP12A, ATP13A3, ATP13A4, ATP1B4, ATP2A3, ATP6AP1, AWAT2, AXDND1, B4GALT1, BAIAP3, BANK1, BBOF1, BBS2, BBS4, BCAM, BCAN, BCAP29, BCKDHB, BCORL1, BDP1, BFSP1, BICD2, BID, BIRC2, BLNK, BLOC1S6, BMP15, BMS1, BNC2, BNIP5, BRD1, BRDT, BRME1, BRPF3, BTBD16, BTN1A1, BTNL9, BUD13, C10orf67, C10orf71, C10orf90, C11orf42, C16orf46, C16orf90, C17orf67, C1D, C1QB, C1QL1, C1QTNF1, C1orf116, C1orf198, C1orf52, C20orf96, C2orf69, C4orf50, C5, C5orf15, C5orf34, C6orf163, C6orf58, C9orf43, CA2, CA7, CABIN1, CABP2, CABYR, CACNA1G, CAD, CAGE1, CALCR, CALR3, CAMKV, CAMSAP1, CAMTA2, CAPN10, CAPRIN2, CARMIL3, CARS2, CASP6, CASP8AP2, CASS4, CASZ1, CBR3, CBY2, CCDC110, CCDC122, CCDC125, CCDC14, CCDC141, CCDC146, CCDC152, CCDC154, CCDC174, CCDC175, CCDC178, CCDC18, CCDC34, CCDC40, CCDC42, CCDC66, CCDC71, CCDC78, CCDC80, CCDC81, CCDC86, CCDC89, CCKBR, CCL22, CCND1, CCNT1, CCR4, CCR5, CD109, CD164, CD38, CD44, CD48, CDC42BPB, CDC42BPG, CDC42EP1, CDCA5, CDH17, CDHR2, CDHR3, CDK18, CDK5RAP3, CDKL3, CDR2L, CDT1, CENPA, CENPE, CEP120, CEP135, CEP20, CEP250, CEP44, CEP68, CFAP157, CFAP43, CFAP44, CFAP58, CFAP65, CFLAR, CFP, CHGA, CHM, CHRNA2, CIAO3, CIMAP1A, CIMAP1D, CIMAP2, CIZ1, CKAP2L, CKM, CKMT2, CLDN16, CLDN20, CLEC11A, CLEC1B, CLEC4D, CLGN, CLIP1, CLMN, CLPTM1L, CLSTN3, CNBD2, CNOT12, CNTLN, COBLL1, COL17A1, COL19A1, COL1A2, COL20A1, COL24A1, COL27A1, COL3A1, COL4A1, COL4A2, COL4A4, COL7A1, COL9A1, COQ8A, CPAP, CPB2, CPLX4, CPM, CPPED1, CPT1B, CPZ, CRADD, CRAMP1, CROCC, CRYBG1, CRYBG3, CSGALNACT1, CSMD2, CSPG5, CTBP2, CTDP1, CTH, CTNS, CTPS1, CTSS, CUBN, CUEDC1, CUL9, CYP11A1, DAXX, DBT, DCHS1, DCLRE1B, DCLRE1C, DCST1, DDOST, DDX1, DDX10, DDX20, DDX21, DDX4, DDX60, DECR1, DENND1C, DENND4A, DENND4B, DGKQ, DHX30, DHX36, DHX37, DHX9, DICER1, DIDO1, DIS3, DLEC1, DMBT1, DMXL1, DNAI1, DNAJC1, DNAJC30, DNASE1, DNASE1L1, DNMT1, DNPEP, DNTTIP2, DOCK10, DOCK2, DOP1A, DPP3, DPP6, DPP9, DPY19L1, DRC1, DRC11, DRC2, DRC3, DRC5, DRC7, DRC9, DRGX, DSC2, DSC3, DSG2, DSP, DTHD1, DUOX2, DUSP8, DYRK2, DZANK1, DZIP1, E4F1, ECE1, ECEL1, ECHDC3, ECM1, ECM2, ECRG4, EFCAB6, EFHB, EFHD1, EFNA1, EFR3A, EFS, EGFL8, EGFR, EIF3I, EIF4EBP1, EIF5B, EMD, ENGASE, ENPP3, ENPP7, ENTHD1, ENTPD3, EPHA1, EPHA8, EPS15, EPS8L3, ERAP1, ERCC6, ERCC6L, ERCC6L2, ERICH3, ESCO2, ESR2, EVC2, EVPL, EXO1, EXTL1, F10, F8, FAAH, FAAP100, FAH, FAM120B, FAM163A, FAM184A, FAM184B, FAM194C, FAM20B, FAM227A, FAM234B, FAN1, FANCD2, FANCM, FANK1, FASN, FASTKD4, FAT4, FAXDC2, FBF1, FBN2, FBXO24, FBXO47, FECH, FGB, FGL1, FGR, FLACC1, FLT1, FLT3LG, FLVCR1, FMN2, FMNL1, FNDC1, FNIP1, FOCAD, FOXH1, FRAS1, FREM2, FRK, FRMPD4, FSCN3, FSHR, FUCA1, FYB1, FYCO1, GABRA6, GAPDHS, GAR1, GAREM2, GARIN3, GARNL3, GARRE1, GARS1, GASK1A, GASK1B, GBGT1, GCAT, GCC2, GCDH, GCM2, GEMIN5, GEN1, GGA3, GHR, GHRHR, GJA5, GKN2, GLB1, GLB1L, GLB1L2, GLE1, GLIPR1, GLO1, GNAS, GNL1, GNL3, GOLGA4, GOLGB1, GOLM1, GPAT2, GPATCH1, GPATCH4, GPHB5, GPR171, GPR39, GPR50, GPRASP2, GPRASP3, GPRC5D, GPX5, GRID2, GRK1, GRK2, GTF3A, GUCY2C, GUCY2D, GUSB, H1-8, HAL, HAPLN3, HAUS3, HECTD4, HECW1, HECW2, HELB, HELZ, HERPUD2, HFE, HFM1, HGS, HGSNAT, HIPK2, HIPK4, HJURP, HKDC1, HLTF, HMCES, HNRNPDL, HNRNPM, HORMAD1, HPS3, HPS4, HRC, HSD11B2, HSDL2, HSH2D, HSPG2, HTT, IBSP, ICE1, IFNGR1, IFNK, IFNLR1, IFT25, IFT46, IGDCC3, IGF2R, IGSF5, IL10RA, IL17A, IL17RA, IL17RC, IL19, IL1A, IL1B, IL20RA, IL22RA1, IL4I1, IL6R, IMPG1, INPP5F, INPP5J, INSYN2B, INTS1, INTS8, INTU, IQCF1, IQCN, IQGAP1, IQSEC3, IRAK4, IRF2BP1, ISM2, ITGA11, ITGA2, ITGA3, ITIH4, ITPKC, ITPR2, IWS1, JAKMIP3, JMY, JPH3, KANSL1L, KARS1, KATNIP, KCNA10, KCNA6, KCNK6, KCNQ3, KCNRG, KCNV2, KCTD19, KDM1B, KDM4C, KIAA0408, KIAA0513, KIAA0586, KIAA1549, KIAA1614, KIF1C, KIF24, KIZ, KLC3, KLF17, KLF4, KLHDC8B, KLHL24, KLHL31, KMT2C, KMT2E, KNL1, KPNA7, KRI1, KRT14, KRT19, KRT36, KRT4, KRT78, KRT80, KRT84, LAMA4, LAMC2, LARP1B, LCMT2, LCT, LDHD, LENG9, LEP, LEPR, LGALS3BP, LIG4, LINGO1, LIPT1, LLGL1, LMO7, LMTK2, LNPEP, LNX2, LPAR6, LPIN1, LPIN3, LPO, LRFN1, LRIG3, LRP3, LRRC25, LRRC63, LRRC66, LRRC72, LRRC8E, LRRK1, LRRK2, LUZP2, LXN, LYAR, LYPD3, LYPD4, LYST, LYZL4, MAGI3, MAGIX, MAK, MAK16, MAMDC4, MAN2C1, MANEA, MANSC4, MAP1A, MAP7D3, MAPK13, MARCHF4, MARCHF8, MAST4, MB, MBD4, MBOAT2, MCM9, MCOLN3, MCPH1, MDM4, MECOM, MED13, MEFV, MEGF6, MEI1, MEIOC, MEP1A, MEP1B, METRNL, METTL21C, MGAT5B, MICALL1, MICU2, MIDEAS, MIDN, MIIP, MIPOL1, MIS18BP1, MKI67, MLPH, MLXIP, MLXIPL, MMS22L, MNMIP1, MOCOS, MOCS1, MON1B, MORC3, MORN1, MPDZ, MPHOSPH9, MPO, MPP3, MREG, MRI1, MRNIP, MROH2B, MRPL32, MRPS30, MRPS35, MSH6, MST1, MST1R, MTCL1, MTHFR, MTMR4, MYB, MYBL2, MYBPC2, MYH3, MYLK3, MYO18B, MYO1H, MYO9A, MYOCD, MYOM1, MYOZ1, MYPN, MYRF, MYT1L, NAA30, NARF, NBAS, NCF1, NCF2, NCOR1, NCR1, NDUFA6, NEDD9, NEK8, NES, NFIL3, NHERF4, NHSL1, NKPD1, NMD3, NME8, NMRK1, NMUR1, NNMT, NOC2L, NOL9, NOM1, NOP14, NOTCH3, NOX3, NPFFR2, NPR1, NQO2, NRCAM, NRDE2, NRK, NSD2, NSMCE1, NSUN3, NT5E, NTN5, NUFIP1, NUGGC, NUP107, NUP160, NUP210L, NUTM1, NVL, OCLN, ODR4, OFD1, OGFOD1, OIP5, OMA1, OPLAH, OSBPL11, OSBPL7, OSGIN1, OSMR, OTUD4, OTULINL, P2RY14, P3H1, PADI1, PADI2, PADI6, PAFAH2, PALB2, PALM3, PANK4, PAPLN, PASK, PAX8, PCDH19, PCED1B, PCM1, PCNX4, PCOLCE, PCP4L1, PCSK4, PDCD11, PDHX, PDIA2, PDZD2, PDZD9, PEAK1, PEG3, PELP1, PER1, PER3, PEX1, PEX10, PEX13, PFKM, PFN4, PGLYRP2, PHF3, PHRF1, PI4KA, PIBF1, PIDD1, PIGG, PIGO, PIGV, PIGW, PIK3C2A, PIP5K1A, PITRM1, PIWIL4, PKD2L2, PKHD1, PKHD1L1, PLA1A, PLA2G2C, PLA2G4E, PLBD1, PLCB3, PLCB4, PLCE1, PLD3, PLD6, PLEKHG1, PLEKHG4, PLEKHG6, PLK1, PML, PMM2, PMP2, PNPLA3, PNPLA6, POC1B, PODN, PODXL2, POLD1, POLD2, POLE, POLH, POLR1A, POLR1G, POLR3H, POR, POSTN, POU2F1, POU2F3, PPFIA3, PPFIA4, PPM1E, PPM1G, PPP1R15B, PPRC1, PPY, PRAM1, PRDM14, PRELID1, PRKCSH, PRKD1, PRKG2, PRNP, PRPH, PRRG4, PRRT3, PRUNE2, PSMB1, PSMB11, PSMG2, PTGER4, PTGES2, PTK2B, PTPN12, PTPRJ, PTPRZ1, PTRH2, PUS7L, PXMP4, PYROXD1, QRICH2, QRSL1, QSOX1, RAB17, RAD17, RAD18, RAD51AP1, RAD51D, RAG1, RALGPS2, RBBP8NL, RBFA, RBM28, RBM44, RBMX2, RCC1L, RCHY1, RCSD1, REC8, RECQL5, REM1, RESF1, REV1, REV3L, REXO1, RFX2, RGN, RGS12, RGS3, RGS9, RHBDD1, RHBDD3, RHOF, RIBC2, RIF1, RIMBP2, RIMS3, RIN1, RIOX2, RMI1, RNASE10, RNASE6, RNF17, RNF186, RNF20, RNF32, RNF34, RNF38, RNF4, RNF43, RNH1, RO60, RP1L1, RPGR, RPGRIP1, RRBP1, RRM2B, RRP1B, RRP8, RRP9, RSAD2, RSPH6A, RTL9, RTP1, RTP4, RYR1, SACK1G, SAMD11, SAMD7, SBF1, SCAPER, SCEL, SCML2, SCN11A, SCN3A, SCNN1G, SCPEP1, SCTR, SCUBE1, SCYL3, SDF4, SDK1, SDK2, SEC16A, SEC16B, SEC31B, SECISBP2, SELE, SELP, SEMA3G, SEMA4A, SENP5, SEPSECS, SERINC2, SERINC5, SETD2, SETX, SFMBT2, SFSWAP, SFTPB, SFTPD, SGCG, SH3BP2, SH3D19, SH3RF2, SH3TC1, SH3TC2, SHBG, SHCBP1L, SHKBP1, SHPRH, SIGLEC15, SIRT4, SIRT6, SKIL, SLAMF1, SLC12A3, SLC13A3, SLC13A4, SLC14A1, SLC16A14, SLC16A7, SLC1A5, SLC22A14, SLC24A2, SLC25A17, SLC25A33, SLC25A35, SLC25A40, SLC27A4, SLC27A6, SLC28A1, SLC30A2, SLC30A4, SLC34A2, SLC35B3, SLC36A4, SLC39A5, SLC43A3, SLC44A4, SLC45A4, SLC4A11, SLC4A2, SLC51A, SLC51B, SLC5A8, SLC5A9, SLC68A1, SLC9A3, SLC9B1, SLC9B2, SLF1, SLIT2, SLX4, SMC1B, SMC4, SMOC2, SMPDL3A, SMPDL3B, SMTNL1, SMYD3, SND1, SNX11, SNX29, SORCS3, SOX9, SPACA3, SPAG16, SPAG17, SPARCL1, SPART, SPATA18, SPATA19, SPATA21, SPATA24, SPDL1, SPDYA, SPG11, SPHKAP, SPMAP1, SPMAP2, SPOCD1, SPRTN, SPTA1, SPTAN1, SS18L1, SSH2, SSH3, STAB2, STAT6, STIL, STK33, STKLD1, STRN3, STXBP3, SUCO, SUN1, SUN2, SWSAP1, SYBU, SYCP2, SYDE1, SYNGR4, SYNJ2, SYTL3, SYTL5, SZT2, TAC3, TACC3, TAF1C, TANC1, TAPBP, TARBP1, TBC1D25, TBC1D8, TBCD, TBL2, TBX10, TBXA2R, TBXAS1, TCOF1, TDRD1, TDRD6, TECPR1, TECPR2, TEDC2, TEKT5, TEKTL1, TELO2, TEP1, TERF2, TET1, TET2, TFAM, TG, THEM4, THEMIS, THPO, THUMPD1, THUMPD2, TICRR, TIMM50, TINF2, TLL2, TLR1, TLR3, TLR6, TM4SF20, TMC5, TMCC2, TMCC3, TMEM123, TMEM126B, TMEM132E, TMEM181, TMEM190, TMEM200A, TMEM26, TMEM38B, TMEM59L, TMEM71, TMEM89, TMPRSS11D, TNC, TNFRSF11B, TNFRSF19, TNFRSF8, TNFSF13B, TNS1, TOP2A, TOP3A, TOPAZ1, TP53TG5, TPMT, TPP1, TPRG1L, TRAF6, TRANK1, TRAPPC9, TRH, TRIM21, TRIM26, TRIM42, TRIM45, TRIM46, TRMT44, TRPM4, TSC1, TSHZ2, TSNAXIP1, TSPOAP1, TSPYL2, TTBK1, TTC21A, TTC3, TTF2, TTI1, TTLL4, TUBD1, TUBGCP2, TULP4, TUT7, UBE2T, UBE3C, UBE3D, UBIAD1, UBN1, UBR7, UGGT1, UGGT2, UMPS, UNC79, UPF3A, UQCRC1, URB1, UROS, USF3, USP10, USP35, USP42, USP45, USP6NL, UTP20, VARS1, VARS2, VASN, VPS13C, VPS35L, VPS53, VSIG10L, VWF, WDFY3, WDR36, WDR55, WDR62, WDR90, WEE2, WFIKKN2, WNK1, WNK3, WWC1, XDH, XKRX, XPA, XRCC2, XRCC3, XRCC4, XYLT1, YBEY, YIPF2, YIPF6, YME1L1, ZBED4, ZBTB4, ZBTB6, ZC2HC1B, ZC3H3, ZC3HAV1, ZFAND4, ZFHX3, ZFP30, ZFP82, ZFPM1, ZFYVE19, ZFYVE28, ZMYM4, ZMYND15, ZMYND19, ZNF142, ZNF180, ZNF185, ZNF23, ZNF275, ZNF318, ZNF326, ZNF366, ZNF407, ZNF445, ZNF446, ZNF467, ZNF473, ZNF518A, ZNF541, ZNF638, ZNF646, ZNF667, ZNF692, ZNF7, ZNF791, ZNF804B, ZNF831, ZNF839, ZNHIT2, ZNHIT3, ZSCAN10, ZSWIM2, ZSWIM3
Column: mmc6.xlsx-Table_S5-Unnamed_20

Paper: PMC8980745 (part 17 of 35)
